Gene lists read by software from the paper's tables and supplementary files (Rummagene). Names were converted to human gene symbols, whatever the organism studied; row order is not kept.

Genes (6): PKM, ENO3, FBP2, GAPDH, LDHA, CKMT2
Column: 12864_2014_6990_MOESM3_ESM.doc-0-Symbol_ID
Caption: designed using the primer BLAST of NCBI and nucleotide information in GenBank (Additional file **3**)  Additional file 3: Table S3: The primer sequences used for qPCR analysis of the differentially expressed proteins of the pectoral muscles of AA broiler chickens. (DOC 35 KB)

Genes (20): ENO3, HSPA1A, PKM, CKMT2, MYH15, ID1, FBP2, MYH3, ACTB, MYH2, PGAM1, MYH6, ALB, TTN, ACTN2, GAPDH, PGM1, LDHA, MYH1, CKM
Column: 12864_2014_Article_6990.pdf-8-Symbol

Paper: PMC4325948
